Paper: PMC5938356
Source: Rummagene, which extracts columns of genes from supplementary tables. Genes are given as human symbols even where the study used another organism, and not in the table's order.

Column: Table_2.XLSX-Integrall-Time_point
Caption: Supplementary Spreadsheet File **S2**  Number of contigs matching CARD and Integrall  Click here for additional data file
Genes (5): ANKRD11 CD1A CD2 CD4 SLC25A5
